Paper: PMC4632944
Source: Rummagene, which extracts columns of genes from supplementary tables. Genes are given as human symbols even where the study used another organism, and not in the table's order.

Column: phy20003-e12537-sd1.xlsx-4-Unnamed_1
Caption: were designed to encompass the microarray probe sequence using Primer-BLAST, and are listed in **Table S1**
Genes (497): ABAT ACAT2 ACBD4 ACO2 ACOT13 ACOT7 ACSS2 ACTA2 ACVR2B ACY1 ADAMTS16 ADAMTS2 ADAMTS7 ADAP1 ADCY4 ADGRE1 ADGRL1 AIF1 AIMP2 AKAP12 AKT3 ALCAM ALDH5A1 ALDOB AMDHD2 ANXA3 ANXA4 ANXA9 AOC3 APAF1 APOE AQP2 ARHGDIG ARID3A ARL6IP5 ARPC5 ARSB ASCC1 ASS1 ATP1B2 ATP6AP2 AVPR1A BAG2 BAX BBC3 BCL2L11 BCL9 BHMT2 BLVRA C1QA C1QB C1QC C2 CAMK1 CAPN6 CASP1 CASP6 CAVIN3 CBR1 CCN4 CD151 CD248 CD40 CD44 CD68 CD74 CD9 CDCA4 CDH1 CDH3 CDHR1 CDKN1A CELA1 CHPT1 CHRNA4 CITED1 CLDN11 CLDN23 CLDN3 CLDN4 CLDN6 CLDN7 CLN3 CNN2 COL15A1 COL16A1 COL1A1 COL4A1 COL8A1 COL8A2 COPZ2 CORIN CORO1A COX6B1 CPA1 CPQ CRLF1 CRTAC1 CSF1R CSPG4 CSRP1 CSTB CTHRC1 CX3CR1 CXCL10 CXCL12 CXCL16 CYC1 CYGB CYP2E1 CYP7B1 CYTH4 DAB2IP DBI DCLK3 DCPS DDAH2 DEFB1 DLST DMKN DNAJB9 DNAJC19 DNAJC6 DNER DTNBP1 DUSP11 DUSP16 DYNC1I2 ECM1 ECSIT EFNA5 EIF3L ELF3 ELF5 EMD EMILIN1 ENPP2 ERMP1 ERRFI1 ETFB EXOSC2 EYA1 F13B F2RL1 FAAH FABP3 FADS3 FAH FAHD1 FAP FBLN1 FBN1 FBXL15 FBXO25 FBXO6 FDPS FGF10 FGF13 FHL2 FKTN FLAD1 FLNB FXYD4 FYRD1 G3BP2 GABRB3 GABRP GADD45B GALNT16 GCNT2 GDNF GLIPR2 GLRX5 GLYAT GLYCTK GOLM1 GOSR2 GPC3 GPD1 GPR108 GPX6 GSTA1 GSTA4 GSTM2 GTSE1 GUCA2A GUSB HAAO HAS2 HBP1 HEPH HGSNAT HMCN1 HMGN3 HNRNPF HNRNPK HS3ST3A1 HSD11B2 HSPA12B HSPA4 HSPB1 HSPB8 HTR2B HTRA1 HYAL2 IDI1 IFI30 IFITM1 IFNLR1 IGDCC3 IGF2BP1 IGF2BP2 IGFBP3 IGSF11 IRAK2 IRF1 IRF6 ITGA3 ITGAV ITGB5 ITPR3 JUN JUNB KANK4 KCND2 KCNJ8 KDM1A KDSR KL KLF2 KLF5 KLHL6 KLK1 KLRG2 KNG1 KRT19 KRT20 LAMA2 LAMC3 LAPTM5 LARGE2 LGALS1 LHFPL6 LMNA LOXL1 LRBA LRP2 LRPAP1 LRRC17 LTBP3 LTBP4 LY6E LY86 LYPD2 LYZ MAGEH1 MAOB MAPK9 MAPKAPK3 MATN2 MCM3 MCM7 MDM2 MED16 MED24 MEIS1 MFAP5 MFGE8 MGST1 MID2 MIOX MKI67 MME MMP2 MOCS2 MPEG1 MRAS MRPL10 MRPL12 MS4A7 MSMO1 MTF2 MTHFD1 MUC1 MVD MVP NAT8 NCKAP1L NDRG3 NDUFA11 NDUFA8 NDUFS8 NFIX NIPAL2 NIPSNAP3A NOTCH3 NOTUM NRAS NSUN5 NT5E NTN3 NTS NUPR1 NUTF2 OASL OCLN OGN OLFM1 OVCA2 OVOL1 P2RX4 P2RY6 P3H3 PALM PAPSS1 PARD6A PBX1 PCCA PCSK9 PCYT2 PDCD4 PDE1A PDGFRA PDLIM2 PDLIM5 PDZK1 PDZK1IP1 PDZRN4 PER2 PEX11A PEX11B PFN2 PHACTR1 PHAX PIGH PLA1A PLAC8 PLEKHG3 PLEKHG5 PLP2 PLPP2 PLSCR1 PLTP PMM2 PMP22 PPME1 PRKG1 PRODH2 PRPF3 PTH1R PTK7 PTN PTPRB RAB34 RAB8B RALY RARG RARRES1 RASSF10 RASSF3 REEP6 RELN RERG RGS4 RHOB RHOC RHPN2 RNASE12 RNASET2 RNF10 RNF145 RNF44 RPF1 RTN1 RTN2 S100A8 S100A9 SAMD14 SAT2 SCN4B SCT SDCBP2 SDHB SDK1 SEMA3A SEMA4B SEMA5A SERPINE2 SERPINF2 SERPING1 SERTAD4 SFRP1 SFXN1 SGPP2 SIRT3 SIX2 SLC15A3 SLC17A5 SLC19A2 SLC25A1 SLC25A19 SLC25A45 SLC27A3 SLC2A13 SLC2A3 SLC31A1 SLC38A5 SLC40A1 SLC51A SLC5A6 SLC7A8 SLC7A9 SLC8A1 SMAD3 SMTN SNX2 SOAT1 SOD3 SORD SOSTDC1 SPINT1 SPOCK2 SPRR2F SPRR2G SPSB1 SRI SRR SRSF10 ST14 STARD4 STEAP2 STX1A SULF2 SUSD2 SUSD4 SYPL2 SYTL2 TACSTD2 TAF13 TDRD7 TES TESC TFF2 TGFBR1 TGM2 THBS2 THUMPD1 THY1 TIMM9 TIMP3 TKFC TLE1 TMC4 TMED4 TMEM176B TMEM41A TMT1B TMX4 TNFAIP8 TNFSF13B TPBG TPD52L1 TPI1 TPRKB TRAPPC4 TREH TREM2 TRIB2 TRIM47 TSC22D1 TSPAN14 TSPO TTC9C TUFT1 TUG1 TXNIP UBD UBE2G1 UGT1A10 UHRF2 UROS USE1 USH1C USPL1 VAV1 VCL VEGFD VEPH1 VPS53 WFDC2 WNT4 YEATS4 YWHAH ZBTB9 ZDHHC14 ZDHHC21 ZFTRAF1

Column: phy20003-e12537-sd1.xlsx-5-Unnamed_1
Caption: were designed to encompass the microarray probe sequence using Primer-BLAST, and are listed in **Table S1**
Genes (84): ABCC9 ACTA2 ADCY4 AGAP3 ALCAM AOC3 AP1G1 ARID3A BCAP29 BCL2L11 BLOC1S5 CDC42EP3 CDC45 CDK5RAP3 CEP120 CLOCK COL3A1 DCN DPP8 ECM1 ELN EMILIN1 EML1 FLNC FZD1 GIMAP1 GLIPR2 GPS1 GRB14 GRM7 H4C12 HMGA2 HMGN3 HSCB IGDCC3 IGF2BP1 IGFBP3 IL33 IRGM KANK4 KIF2A LHFPL6 LMCD1 LMNA MAGEE1 MORF4L1 NELFE NFIX NOMO1 NPR2 NTN3 NTS OGN PAIP1 PALLD PCDH9 PDLIM2 PDLIM3 PIK3R3 PLS3 PPP1R14A PTN RASA1 RELN RHOB S100A10 SCOC SEMA3A SERPINE2 SLC17A8 SLC40A1 SLC50A1 SULF1 TCF19 TMEM100 TMTC4 TULP4 UBAP1 UNC13C USPL1 VEGFD YIPF6 YTHDC2 ZFP41

Column: phy20003-e12537-sd1.xlsx-7-Unnamed_3
Caption: were designed to encompass the microarray probe sequence using Primer-BLAST, and are listed in **Table S1**
Genes (9): APAF1 ARID3A BAX BBC3 CASP6 CDKN1A JUN MDM2 TP53INP1
